Paper: PMC10274893
Source: Rummagene, which extracts columns of genes from supplementary tables. Genes are given as human symbols even where the study used another organism, and not in the table's order.

Column: nihpp-2023.05.30.542848v1.pdf-1-Name; NIHPP2023.05.30.542848v1-supplement-2.pdf-0-Name
Caption: locus respectively, were introduced into iPSCs using the Neon Transfection System as previously described86 (**Supplementary Table 4**)
Genes (8): REN, CDH1, NRP1, MCAM, PECAM1, EMCN, HNF4A, NPHS1

Column: nihpp-2023.05.30.542848v1.pdf-3-Gene; NIHPP2023.05.30.542848v1-supplement-2.pdf-2-Gene
Caption: locus respectively, were introduced into iPSCs using the Neon Transfection System as previously described86 (**Supplementary Table 4**)
Genes (15): REN, MCAM, HAVCR1, NPHS1, CASP3, GATA3, PECAM1, EPHB4, ETV2, SLC12A1, PDGFRB, KDR, EFNB2, WT1, LRP2
